Paper: PMC6689637
Source: Rummagene, which extracts columns of genes from supplementary tables. Genes are given as human symbols even where the study used another organism, and not in the table's order.

Column: rsos181604supp3.xlsx-sheet1-Unnamed_1
Caption: Table S3
Genes (375): ABCE1, ABHD17B, ACADS, ADAM19, ADAM28, ADAM33, ADAMTS12, ADAMTS17, ADAMTSL1, ADGRL4, ADIRF, ADRA2A, AGTR1, AIFM2, ALG5, AOAH, AOX1, AP3S1, ARHGAP15, ARID3A, ARL15, ARL2, ARL5B, ARMCX3, ASGR2, ATP8B4, BACE2, BCAM, BCAT1, BCKDHB, BCL2A1, BET1, BIN2, BIRC3, BLNK, BMP2K, BMP7, BTG2, BTK, BZW1, C1GALT1, C1QTNF6, C3, CAB39L, CASTOR1, CCDC91, CCL21, CCNYL1, CCPG1, CD19, CD27, CD53, CD55, CD79A, CD79B, CDA, CDCP1, CDK17, CDV3, CEBPG, CFAP100, CKMT1A, CLDN11, CLEC4A, CLEC4D, CLEC4E, CLEC5A, CLEC6A, CLSTN3, CMPK1, CNGA3, COL1A1, COQ8A, CORO2B, CPEB1, CPEB4, CREG1, CSF3R, CTHRC1, CTSL, CXCL13, CXCR2, CYBB, CYTIP, DAAM2, DENND5B, DERL3, DHODH, DHRS7, DHRS9, DIO2, DMTN, DNAJB9, DNAJC3, DPEP2, DRAM2, EAF2, EDNRB, EIF2AK3, EIF2S2, ELFN2, ELL2, EPHX2, ERBB2, ERGIC2, ERLEC1, ERO1A, ERP44, FABP7, FAM107B, FAM234A, FAM3C, FAM78B, FAP, FGL1, FHOD1, FITM2, FKBP11, FNDC3A, FNDC3B, FOXN2, FZD4, GALK2, GALNT15, GJA1, GJB7, GK, GLS, GNPNAT1, GPCPD1, GPR68, GREM1, GSTA1, GSTM3, GYPC, HBS1L, HOXC10, HOXC11, HSPA13, IDE, IFI6, IL1R2, IL1RN, IL2RG, INTS13, INTS2, IRAG2, IRF4, ISG15, ISG20, ITGA7, ITGAV, ITIH4, ITIH5, JAG1, KBTBD8, KCNK6, KIF7, KLF4, KLHDC8B, KLHL27, KRAS, LARP4, LDHA, LIPG, LIPM, LMTK2, LPGAT1, LRIF1, LRRC8C, LY96, LYSMD3, LYVE1, LYZ, MAN1A1, MAN2A1, MAOB, MAPK6, MARCHF1, MATN4, MCFD2, MDFIC, ME1, MEF2C, METTL2A, MGAT3, MGAT4A, MGLL, MIA2, MOB1A, MS4A8, MSH3, MSI2, MSMO1, MSR1, MUSTN1, MX1, MYCL, NABP1, NADK2, NAIP, NBN, NCF2, NDNF, NEIL2, NGLY1, NME4, NREP, NUCB2, NUDT12, NUFIP2, NUS1, NXPE3, OAS1, OSR1, OSTC, P4HA1, PAG1, PAK2, PALM, PARVB, PDE3B, PDK2, PDPN, PEG3, PER2, PFKFB4, PGF, PGM5, PIM1, PLAU, PLCG2, PLEK, PLXNC1, PMAIP1, PNP, POLE2, POU2AF1, PPA1, PPL, PPP1R1B, PPP4R2, PRDM1, PRKCB, PROM1, PRR16, PRXL2A, PRXL2B, PSPH, PTAR1, PTPRO, PTX3, PYCR1, RAB31, RAB33B, RAPGEF5, RARRES1, RASA2, RASD1, RASGRP3, RBP1, REM1, RGS18, RGS5, RHOBTB3, RINL, RNFT1, RPL22L1, RPS6KA3, RTN4RL1, S100A8, S100A9, SAMSN1, SAR1B, SDF2L1, SDS, SDSL, SEC11C, SEC24A, SEC62, SEL1L, SELE, SELENOS, SERP1, SERPINE1, SERTM1, SESN2, SFRP1, SFRP5, SH3KBP1, SIGLEC1, SLAMF7, SLC17A9, SLC1A4, SLC24A3, SLC25A33, SLC2A5, SLC30A7, SLC38A5, SLC38A6, SLC39A14, SLC39A8, SLC66A3, SLC6A9, SLC7A11, SLPI, SMPDL3A, SOAT1, SOCS3, SORD, SPATS2, SPCS3, SPON1, SPP1, SPPL2A, SRGN, SRP54, SRSF12, ST8SIA4, STAC2, STAP1, STEAP1, STXBP6, SUCO, SUSD1, TANK, TARS1, TBC1D15, TCF4, TENT5C, THAP2, THBS2, TIGD2, TLR2, TLR6, TLR7, TLR8, TMEM106B, TMEM119, TMEM123, TMEM150B, TMEM165, TMEM167A, TMEM263, TMEM33, TMF1, TNFRSF13B, TNFSF8, TNS2, TOM1L1, TPD52, TRABD2B, TRAM1, TRARG1, TRIB1, TST, TWF1, UBE2J1, UBXN11, UCHL1, UFL1, UFM1, UPP1, USO1, VAMP7, VIT, VPREB3, VSTM4, WIPF1, WNT11, YIPF5, YOD1, ZHX3, ZNF575, ZNF775
